Source: Rummagene, which extracts columns of genes from supplementary tables. Genes are given as human symbols even where the study used another organism, and not in the table's order.

Genes (7): SOX11 SOX21 YAP1 GAPDH SOX3 SOX2 SOX4
Column: ijms-22-09349.nxml--Primer
Caption: Rotkreuz, Switzerland as described before, and it was performed with specific sets of primers (**Table 1**)  Oligonucleotide sequences for the qRT-PCR analysisGAPDHSOX21SOX2SOX3SOX4SOX11YAP1TAZ

Paper: PMC8430810
